Paper: PMC10179089
Gene lists read by software from the paper's tables and supplementary files (Rummagene). Names were converted to human gene symbols, whatever the organism studied; row order is not kept.

Column: ijms-24-08441.nxml--Name
Caption: that various E3 ligases are engaged in DDR and metabolic reprogramming (Table 1 and **Table 2**)  E3 Ubiquitin ligase in DNA damageARF-BP1/MuleMCL-1E6-APHUWE1ITCHp63WWOXH1.2NEDD4Mdm2NEDD4LRsp5Smurf1Smurf2RNF20TRIP12UBR5WWP2APC/CCdc20BIMAPC/CCDH1E2F1BRCA1BRCA1-BARD1RNA PolⅡCHFRCOP1CRL4ADDB1p73CRL4Cdt2Cul4BCUL4-DDB-ROC1FANCLMARCH7Pirh2CHK2Rad5Rad6Rad18RFWD3-Mdm2RNF2RNF8histone H1histone H2A, H2AXJMJD2AKu80PCNANBS1RecQL4RNF19ARNF20/RNF40RNF111RNF168H2AXSCFFBXW7XRCC4PLK1SOX9BLMSCFSKP2SCFβ-TrCPCDC25ACLASPINSCFβ-TrCP1SCFβ-TrCP2TRIM17TRIM24UHRF1Peli1PRP19
Genes (39): PCNA E2F1 H1-2 KDM4A RNF168 BCL2L11 UHRF1 SOX9 RNF8 ARHGAP24 UBR5 UBE3A HUWE1 BRCA1 WWP2 COP1 NEDD4 RNF19A CHEK2 RNF20 KITLG BLM TRIM24 TRIM17 ITCH NEDD4L IL17RB H2AX MARCHF7 WWOX XRCC4 TRIP12 CDC25A FANCL PLK1 RNF2 CHFR PRPF19 RNF111
